Source: Rummagene, which extracts columns of genes from supplementary tables. Genes are given as human symbols even where the study used another organism, and not in the table's order.

Genes (250): MBNL3, SF1, CRPPA, ABCA13, RRP12, FRAS1, DENND3, NOX4, SETBP1, PHYKPL, ARID1B, ATP11B, SLC39A10, IFNGR2, RFX3, SUZ12, SNRPN, SIM1, RDH11, SANBR, EIF4G3, SNX14, PAN3, ABCC1, PLCG2, CUL3, TEX2, RNF121, AHCTF1, ARVCF, MLLT3, GON4L, MACC1, ZC3H12C, DHDDS, PPP3CC, NPLOC4, LMNB2, PDE4D, FAM53B, LRRK1, RRBP1, OCA2, MID1, NID1, CCNB1, PPIL2, RPL27A, VGLL4, MKLN1, SNTB2, RIPOR1, PRKCI, ATP9A, ACSF3, NOL9, ALDH7A1, BICRAL, IBTK, CRYL1, FAM185A, TBC1D12, GALNT14, RBM27, SETD2, PPM1D, ACACA, NEK9, CBFA2T2, PDXK, ADGRL2, SLC25A13, USP22, FANCA, PPP2R5C, ATP11C, DEPDC1B, MAST1, ASL, HMGCL, SLC9D1, HACE1, SEC14L6, OR51B5, WDPCP, POPDC1, CPEB3, SCUBE3, QDPR, DEF6, INTS2, DYNC2I1, SEC24B, RPL13, PGPEP1, SCN8A, CEP192, PPP2R3B, GATAD2A, PTPN11, SPIN1, LMBR1, NRDC, RPL7A, NBAS, KANSL1L, TPRA1, ZNF521, GOLIM4, SLC43A1, C6orf132, TBCD, EIF4B, VDAC3, SIRT7, MON2, SPG11, NADSYN1, STIL, ARSL, SLC30A7, ANAPC7, NQO2, LRCH3, GFM2, TFRC, COP1, RNPS1, ALDH1L1, ADSL, ACTR2, PITPNA, PKN1, GAPVD1, RHBDD1, STXBP5, RAB11FIP1, ABCC4, GRB10, SLC7A6, HTR7, LRBA, PCSK5, USP44, AP1B1, ZDHHC4, MED1, ITGB8, SMAD7, DBNL, ARHGAP17, EXOC6, FAM120A, NETO2, MSI2, BBS4, ANKS6, AGK, TBC1D22A, TBCK, PCNX1, VPS35L, SEC24A, CTBP2, PIMREG, ZZEF1, CEP95, FBLN1, LDLR, ANKRD12, SLC16A1, B3GALNT2, CASK, PIAS1, MTHFD1L, PRMT5, LRRK2, PTPRM, NAP1L1, HMGCS1, AP3B1, TNKS, GLI3, PEDS1, SMURF2, TADA2A, CCDC134, WTIP, FADS1, ETS1, STAM, DHTKD1, NECTIN3, TTLL5, NT5C3B, ZFAND6, SERPINE2, EIF4A2, RREB1, STRN, PSEN2, NUP155, DDX11, UBAP2, SCAF8, LCOR, DENND1B, EARS2, GSK3B, PICALM, RYK, ZNF142, VDAC2, SRGAP1, LAPTM4A, NDEL1, STIM1, GMPS, HIRA, CDK8, PCNX2, PIGP, FOCAD, DGKH, KEAP1, RABGGTB, ARPIN-AP3S2, SCAF11, FIP1L1, CRIM1, ADGRV1, LITAF, FOXK2, UBL5, UBXN4, SCRIB, RABL2B, CYRIB, DHX34, CSPP1, DYM, SUSD1, SLC23A2, ATAD1, OCRL, PFKP, FHIP2A, GCLC, SELL, ELF4
Column: onc201789x1.docx-0-Annotations_1
Caption: Click here for additional data file

Genes (498): PECAM1, HPGD, BNIP3L, SAFB2, UBE2I, FOXA1, KDR, DIRAS1, PAX7, IL18, CFL1, GLI1, RAC2, PLAAT2, BIK, RAB5C, PLAU, SDHD, SSTR3, ENO1, PTMA, HOPX, RAB20, PPP2CA, HDAC3, ANGPTL4, XRCC1, SMARCA4, HTT, GLI4, RNF139, INHA, DYRK2, KRAS, CASP1, CXCL3, TNFRSF1A, LMO4, PAK4, CYP27B1, F3, RELB, EDAR, KCNRG, AMER1, PAX8, POU1F1, IFNGR1, CEACAM1, TYMS, RPSA, PPM1D, IRAG1, GATA1, FASTK, TSPAN32, MYB, TMBIM1, NIT2, TAL1, GNAS, EPAS1, TNFAIP3, ERCC1, TSHR, VASP, PHB1, CXCL2, MAF, NPM1, FOXC1, PPAN, BAK1, JUP, GSTP1, CXCL14, RAP2C, ARF6, TNFSF10, RAB3D, TBC1D3C, E2F6, TLN1, MAP2K2, MRTFA, RHOB, ELK1, GRB7, THY1, DAD1, NTRK1, ST14, YWHAQ, TERT, YWHAH, RBM4, ARAF, PDGFRB, CREBBP, PPP1R1B, PRICKLE1, DEFB1, CERS2, MBD4, EEF1A1, TOP2A, EIF3E, AREG, INTS6, TERF1, AKT3, ADAMTS18, S100A4, PTPN12, INHBA, RASSF1, SIAH1, CUX1, RNF6, MST1R, VEGFB, MAP3K5, NUP88, ERBB4, NOL3, CCNT1, NDUFA13, AKT1, NOS3, UTP11, RBP1, CUL4A, BTG3, IGFBP2, ALCAM, MCAM, RPS29, CDKN1C, WIPF1, P4HB, SPHK1, SMUG1, PDCD1, TOB1, CRTC1, TNNI3, COX5A, CCNG1, CKAP4, GLO1, NFKBIA, HTATIP2, PRR5, USP6, BFAR, CBLB, RAD18, MDM4, SLC67A1, DDAH2, CFDP1, TSSC4, RRAS, TSC22D1, RAD52, AATF, ZYX, SPINT2, ARHGEF5, WNT5A, RB1, DPF2, MMP13, VIM, IL6, FOXO3, TMBIM4, CRYAB, BABAM2, THPO, IL12A, LAMTOR5, RAB1A, CEBPA, TIA1, GRM4, IL2, HYAL1, MAPK12, ERG, MAP1B, ANXA4, CHD5, EGFR, DLX5, RAB3A, TFE3, RAB41, SEPTIN4, UHRF1, TDG, CSK, KLK10, AKAP13, LYPD1, PIM3, ACTR3, CAMK1D, CXCR4, ERBB2, CD58, BMP1, DRAM1, PAX2, HOXA1, MYH9, PLAUR, CREBL2, SERTAD1, YWHAG, FH, FEV, SMARCE1, E2F2, MPG, SOD2, TUSC2, CDKN2A, ST13, CDH4, VAV3, GLI2, RAB40B, DMTF1, CDH5, CAMTA1, E2F3, JUN, MAP4K1, CCNB2, RAB27A, TNFRSF9, UQCRFS1, PITX1, TOM1, NR4A3, CDH20, GNG11, SERPINB2, SEMA4D, TJP1, FER, IL24, CD81, KSR1, ST7, WASL, REL, MYO18A, SVIL, NDUFC2, CEBPB, PTPN1, NEIL1, TNS3, PTGS1, BMP2, SP1, STAT5B, BCL2L10, IGFBPL1, CDC16, MYC, STAB1, VCP, CCNC, CCNA2, JUND, RAD23A, PAX4, RAB42, CSRNP1, CD59, CDKN2C, EDN2, RARA, CSF3R, BCL11A, TOM1L1, HMGA1, TGFB3, RAB10, FOSB, KDM5B, BICRA, EFNA1, COPS2, NF1, RAP2B, FOXP3, MSN, SPN, NOTCH4, FAIM2, EGR1, RAB8B, SOD1, MAP3K10, PTP4A1, TNFRSF21, PPP1R15A, TNFRSF10D, MMP9, OGG1, LTA, TNFAIP8, CAPN1, SKIL, HSPA9, TGFB2, S100A11, NTHL1, BIRC5, ELOC, HSPE1, RAD9A, TREX1, CBY1, PAK5, PTK2B, TP73, RAB8A, RPL10, ERBB3, IRF8, LGALS1, PDGFRL, PEA15, GLIPR1, ITPA, GLI3, KCTD11, TOP3B, PRKCI, CDK2AP2, CCN2, NOTCH1, CTSK, ERAP1, TLR2, FOLR1, FHIT, SSPN, CBLC, ANP32A, NOS2, DKK1, S100P, DNMT1, CYGB, SOCS2, LATS2, CDK5R1, CDH1, SOX10, TFDP1, RHOA, ABTB1, CCNE1, ANXA7, LLGL1, G6PD, TGFBI, RELA, BSG, GPRC5A, LOX, PAX6, KLK3, MSH5, STK17B, DCC, SEPTIN9, RUNX3, RAB34, CST7, ACTN3, UBE2D3, CIDEC, CXCL5, NR2F6, SH3GLB1, CDK6, PRKAR1A, CRKL, SLC2A1, BLCAP, HSP90AA1, AKR1B10, CAV1, MAL, TNS1, CYCS, RAB24, ITGB1, MAP2K3, PCGF2, PHLDA2, GAS1, PDLIM4, RALGDS, TGFB1, TNFSF18, EPCAM, MSH6, IFI6, NACC1, RBBP4, FST, CD2, MRPS11, PROC, CDC6, YY1, GADD45GIP1, ADGRB1, TPM1, SFN, BRINP1, SMAD4, CUL5, EIF2S1, EPHA2, ADAM12, SDCBP, FOSL2, ACLY, TACSTD2, TNFRSF6B, DLEC1, BCL3, CAMK2N1, HLA-A, RGS2, RAB22A, RASSF5, PYHIN1, TFRC, TET3, RAB31, CRADD, L3MBTL1, NOP53, CIB1, PTK7, HDAC2, CADM1, TNF, SOX7, TMEM50A, EFNA5, SFRP5, BTG2, MYBL2, COQ8A, FYRD1, BCL2, NHERF1, UBE2D1, GPX1, FAT2, FABP3, PAEP, RAB14, DAXX, AKR1B1, PIM2, ABL1, IKBKE, ALYREF, FGFBP1, NKX3-1, RGL2, RALA, LMO2, MCPH1, TMEFF2, CBFA2T3, MTDH, CUL7, KLF4, NFYA, MTA1, MYLK, MAFK, RAB2A, CREG1, MSH2
Column: onc201789x4.docx-0-Annotations
Caption: Click here for additional data file

Paper: PMC5558096
